Paper: PMC10603195 (part 10 of 12)
Gene lists read by software from the paper's tables and supplementary files (Rummagene). Names were converted to human gene symbols, whatever the organism studied; row order is not kept.

Column: DataSheet5.xlsx-DEGs_ontology-Unnamed_331
Caption: Click here for additional data file
Genes (16): ABCE1, BIRC3, BTN3A1, DCAF13, DGCR8, IL11, LIMK1, MTA3, NFYA, NRP2, PTPRK, RBBP4, SATB2, TGFA, ZNF609, ZNF737

Column: DataSheet5.xlsx-DEGs_ontology-Unnamed_332
Caption: Click here for additional data file
Genes (17): DCUN1D2, E2F7, GRHL3, N4BP2L2, NOG, NOP56, PRICKLE1, PTPN2, PTPRS, RBBP8, RPS6KA1, SEC23A, SREBF1, TAF11, YAF2, ZNF615, ZNF749

Column: DataSheet5.xlsx-DEGs_ontology-Unnamed_333
Caption: Click here for additional data file
Genes (16): BRCC3, CANT1, CCDC106, DMBX1, E2F2, E2F8, EPC1, GRHL2, LBR, NCOA2, PTPN11, PTPRJ, RNF20, TFEB, TP53INP1, ZNF613

Column: DataSheet5.xlsx-DEGs_ontology-Unnamed_334
Caption: Click here for additional data file
Genes (16): BTN3A3, E2F3, EPC2, JAZF1, NOP58, PTPN12, PTPN4, PTPRK, RBBP8, RELA, ROCK1, RTF1, SUFU, VEGFA, ZHX3, ZNF641

Column: DataSheet5.xlsx-DEGs_ontology-Unnamed_335
Caption: Click here for additional data file
Genes (16): BTN3A2, CDC42BPA, CEBPD, FOXD1, FYN, GPX2, KAT7, NEU4, PER1, RELB, SEC24B, SNCA, TRIM33, WASL, ZMYM5, ZNF746

Column: DataSheet5.xlsx-DEGs_ontology-Unnamed_336
Caption: Click here for additional data file
Genes (16): AATF, C1R, CAMKK2, COMMD9, E2F4, NCOA5, PARP9, POLR2H, PRKRA, SEC24A, SNRK, SOX9, TCFL5, TNRC6A, UIMC1, ZNF75D

Column: DataSheet5.xlsx-DEGs_ontology-Unnamed_337
Caption: Click here for additional data file
Genes (16): BTRC, CTH, DPH1, FEM1B, IRX2, MGRN1, MLF1, MLX, NCOA6, POLR2H, RABGGTB, RXRB, SH3RF1, TCEA1, TNRC6B, WASF2

Column: DataSheet5.xlsx-DEGs_ontology-Unnamed_338
Caption: Click here for additional data file
Genes (16): AKAP12, ARSJ, ATXN7L3, CCDC59, CCNK, CD38, CTNNB1, IL18, IL1A, MNT, POLR2L, PTPN9, RFFL, SRC, TCF7L2, TSN

Column: DataSheet5.xlsx-DEGs_ontology-Unnamed_339
Caption: Click here for additional data file
Genes (16): ADRM1, AKAP13, ANKRD2, F2RL1, NLRC5, NR5A2, SEC24B, SEMA4D, SERTAD3, SMARCB1, SOX4, STC2, TAF7, ZFP90, ZFY, ZNF500

Column: DataSheet5.xlsx-DEGs_ontology-Unnamed_340
Caption: Click here for additional data file
Genes (16): ACVR1, ARSK, CNBP, E2F7, FBXL18, HNRNPH1, NEUROG2, PPM1A, PPP3CA, PRMT6, PTPN6, RCHY1, RXRA, SEC24A, TOX4, TP53RK

Column: DataSheet5.xlsx-DEGs_ontology-Unnamed_341
Caption: Click here for additional data file
Genes (16): CCNH, E2F8, EDN1, FBXL15, FOXA2, HLTF, IL1B, IRX3, MALT1, METAP1, MYO10, NFIL3, PPP3CC, SMARCC1, TFDP2, TOX2

Column: DataSheet5.xlsx-DEGs_ontology-Unnamed_342
Caption: Click here for additional data file
Genes (16): CREG1, DPH3, FOXA1, FOXD1, HDAC11, MMAB, NR5A2, POLR2L, RBM12B, RPL23A, RUNX2, SUFU, TAF2, ZNF180, ZNF517, ZNRF1

Column: DataSheet5.xlsx-DEGs_ontology-Unnamed_343
Caption: Click here for additional data file
Genes (15): ARSI, CCNC, CNBP, CRTC2, FYN, HNRNPH3, HSF1, JMJD6, KLF4, METAP2, POLR1D, PTPN1, RAC2, SLTM, ZHX3

Column: DataSheet5.xlsx-DEGs_ontology-Unnamed_344
Caption: Click here for additional data file
Genes (15): BIRC5, CD46, CRTC3, FBXL12, MEIS2, NCOA5, NCOA7, PAK6, POLR2H, RUNX1, SOX2, SPTAN1, TAF1, TXNRD1, ZBED1

Column: DataSheet5.xlsx-DEGs_ontology-Unnamed_345
Caption: Click here for additional data file
Genes (15): ASXL1, CTSD, EIF4E, FOXB1, KLF2, MLEC, NIF3L1, PARP1, POLR1E, PRDM4, PTPN11, RPL23A, TLR3, TP53AIP1, ZNF780B

Column: DataSheet5.xlsx-DEGs_ontology-Unnamed_346
Caption: Click here for additional data file
Genes (15): AAMP, ARHGEF2, ARSG, GIT1, NPM1, NUCKS1, PPP2R1B, PRMT2, PTPN11, RAB10, RPRD2, TBX2, TFAM, YAP1, ZNF514

Column: DataSheet5.xlsx-DEGs_ontology-Unnamed_347
Caption: Click here for additional data file
Genes (15): CCR3, CUL4A, FOXC1, ITGA5, KLF4, KLF7, MAD2L2, NOG, NR3C1, PTPN12, RCE1, SH2B3, TRIM16, YAP1, ZNF607

Column: DataSheet5.xlsx-DEGs_ontology-Unnamed_348
Caption: Click here for additional data file
Genes (15): BAIAP2, BDP1, ETS1, FOXC2, OXGR1, PARP9, PER2, RAD52, REST, TMPRSS4, TP53, TP53BP1, WASF2, ZNF606, ZNF619

Column: DataSheet5.xlsx-DEGs_ontology-Unnamed_349
Caption: Click here for additional data file
Genes (15): CBFA2T3, ETS2, FOXC1, MYO1E, NDEL1, PER1, SPTBN1, TRIM45, TSPAN15, ZFPM1, ZNF2, ZNF510, ZNF605, ZNF616, ZNF619

Column: DataSheet5.xlsx-DEGs_ontology-Unnamed_350
Caption: Click here for additional data file
Genes (15): BRMS1L, CHEK1, EIF3M, EPAS1, GTF3C2, HOXA10, POLR2L, PTPN6, RELA, SATB1, SEC31A, SREBF1, TFAP4, YAP1, ZNF737

Column: DataSheet5.xlsx-DEGs_ontology-Unnamed_351
Caption: Click here for additional data file
Genes (15): CCT2, CTSA, EP300, EPC1, FOXC2, MBTD1, MMACHC, PPP2CA, PTPN1, RAB14, SATB2, SMARCD1, TAF7, TCEA2, ZNF615

Column: DataSheet5.xlsx-DEGs_ontology-Unnamed_352
Caption: Click here for additional data file
Genes (15): BCOR, DOT1L, EIF3I, EOMES, FOXA2, FOXC1, NCOA2, NUS1, PPP2CB, PRKAA1, SEC14L2, SEC24B, SOX9, SPON2, ZNF613

Column: DataSheet5.xlsx-DEGs_ontology-Unnamed_353
Caption: Click here for additional data file
Genes (15): CCDC106, CCNK, CEBPB, EIF3J, HELZ2, LMO1, PRDM8, PTPN4, SEC24A, SERTAD3, SKP2, SPINDOC, TRIM33, VMA22, ZRANB1

Column: DataSheet5.xlsx-DEGs_ontology-Unnamed_354
Caption: Click here for additional data file
Genes (15): CYP27B1, EIF3G, FOXA1, GAB2, GTF2A2, MYO10, NFIL3, RELA, SATB1, SIAH2, SMARCC1, TAF1, TRIM33, VIPR1, WNT5A

Column: DataSheet5.xlsx-DEGs_ontology-Unnamed_355
Caption: Click here for additional data file
Genes (14): ARHGEF9, ERAP2, HDAC2, LMO7, MTRR, NHLH2, PRDM4, PRICKLE1, RAB18, RELB, RUNX2, STAM, TCEAL1, TNRC6A

Column: DataSheet5.xlsx-DEGs_ontology-Unnamed_356
Caption: Click here for additional data file
Genes (14): CCNH, DHX33, ERAP1, HDAC3, LMX1B, METTL4, NR5A2, PUM2, RAB19, RELA, RUNX1, RXRB, TNRC6B, WWC1

Column: DataSheet5.xlsx-DEGs_ontology-Unnamed_357
Caption: Click here for additional data file
Genes (13): AKNA, CCNK, EIF3E, FBXL18, FBXL8, HDAC11, KIF2A, MNT, PAK6, PCBP1, RRAGA, SMARCD3, WWC2

Column: DataSheet5.xlsx-DEGs_ontology-Unnamed_358
Caption: Click here for additional data file
Genes (13): APBB2, DHX36, EIF3D, FBXL15, GTF3C5, JADE1, KEAP1, NLRP3, RXRA, SMARCB1, STAG2, TAX1BP1, ZNF839

Column: DataSheet5.xlsx-DEGs_ontology-Unnamed_359
Caption: Click here for additional data file
Genes (13): ARHGEF1, CCNC, CSNK2B, GPBP1L1, HLTF, JADE3, MDGA1, NFIL3, OTX1, PTPN11, RAET1L, SRC, TP53RK

Column: DataSheet5.xlsx-DEGs_ontology-Unnamed_360
Caption: Click here for additional data file
Genes (14): ANTXR2, BCL9L, CCNH, CREG1, CXXC1, EIF3A, HIVEP1, HSF1, IL33, KIF2C, PAF1, PRDM1, PTPN12, ZNF714

Column: DataSheet5.xlsx-DEGs_ontology-Unnamed_361
Caption: Click here for additional data file
Genes (14): ANTXR1, APBB2, ARHGEF2, BAIAP2, EIF3B, EIF4A3, FBXL3, FURIN, HSF1, JADE2, NFYA, TFAP2A, ZBED1, ZNF713

Column: DataSheet5.xlsx-DEGs_ontology-Unnamed_362
Caption: Click here for additional data file
Genes (13): ARHGEF5, CALR, EIF4A1, FBXL12, GOLGA2, HDAC11, IL33, MLLT3, NR3C1, SMAD2, SORT1, TP53BP1, ZNF710

Column: DataSheet5.xlsx-DEGs_ontology-Unnamed_363
Caption: Click here for additional data file
Genes (13): CCNC, CELSR2, DBN1, FOXB1, LYAR, PPM1D, RAB10, RPS17, SPON2, TFAP2C, TOP2A, TP53, VEGFA

Column: DataSheet5.xlsx-DEGs_ontology-Unnamed_364
Caption: Click here for additional data file
Genes (14): CMAS, ETS1, GOLGA4, HDAC9, MAD2L2, MOGAT2, MYO1E, NPM1, PER1, SNX5, SOX2, YAP1, ZFHX3, ZFPM1

Column: DataSheet5.xlsx-DEGs_ontology-Unnamed_365
Caption: Click here for additional data file
Genes (14): CETN2, DYNC1I2, ETS2, HDAC7, KCTD15, KRT17, NFASC, PARS2, PER2, PPP2R1B, SMAD4, TP53AIP1, VEGFA, ZBED4

Column: DataSheet5.xlsx-DEGs_ontology-Unnamed_366
Caption: Click here for additional data file
Genes (14): CAB39, CCNF, FIP1L1, LOXL2, MAD2L2, OTUD7A, PER1, PFKL, PPP2R1B, RPL36AL, SMAD3, TRIML2, ZBED3, ZNF324B

Column: DataSheet5.xlsx-DEGs_ontology-Unnamed_367
Caption: Click here for additional data file
Genes (14): BRCA1, CCP110, DAG1, EGR1, GNAI3, L3MBTL2, NR3C2, PER2, PER3, POLR3A, RBBP4, TARDBP, TGFB1, ZNF607

Column: DataSheet5.xlsx-DEGs_ontology-Unnamed_368
Caption: Click here for additional data file
Genes (14): BTRC, EP300, HMGA1, KEAP1, MEGF8, PER1, PRICKLE1, RAB14, RAB22A, RRAD, TFAP4, WWTR1, ZNF606, ZNF749

Column: DataSheet5.xlsx-DEGs_ontology-Unnamed_369
Caption: Click here for additional data file
Genes (14): CTNNB1, EGR2, EOMES, GNAI1, HMGA2, NANP, PRDM8, SLC12A6, TFAP4, TP53INP1, TWIST2, UBE2L6, VAPA, ZNF605

Column: DataSheet5.xlsx-DEGs_ontology-Unnamed_370
Caption: Click here for additional data file
Genes (14): CHEK1, GOLGA2, HDGF, INHBA, PER3, POLR3D, PPP3CA, RBBP8, RELA, SKP2, TGFA, WWC1, XBP1, ZGPAT

Column: DataSheet5.xlsx-DEGs_ontology-Unnamed_371
Caption: Click here for additional data file
Genes (14): ACTR1A, ALG8, CAMKK1, CDK5R1, EGR4, FBXW11, HFE, MAGOH, NUAK1, POLR3E, POU2F2, RPS17, TCEA1, ZNF746

Column: DataSheet5.xlsx-DEGs_ontology-Unnamed_372
Caption: Click here for additional data file
Genes (14): ALG9, CAMKK2, E2F4, EPC1, ESR1, FOXF2, HDGF, HERC2, PDCD4, POU3F1, TP53BP2, UIMC1, WWC1, WWC2

Column: DataSheet5.xlsx-DEGs_ontology-Unnamed_373
Caption: Click here for additional data file
Genes (14): BANP, BCL11B, BMP6, BRMS1, FOXA2, IL1R1, JADE1, POLR2H, RAB18, RPL36AL, RXRB, SOX9, UFD1, WWC2

Column: DataSheet5.xlsx-DEGs_ontology-Unnamed_374
Caption: Click here for additional data file
Genes (14): ARID4B, BMP4, DAG1, FOXA1, GNPNAT1, JADE3, PGRMC2, PSPC1, RFFL, SKP2, SLC34A1, SS18L1, TRIM36, WWTR1

Column: DataSheet5.xlsx-DEGs_ontology-Unnamed_375
Caption: Click here for additional data file
Genes (14): CRTC2, EAF2, HLA-B, HOMEZ, JADE2, NFKBIA, PRDM1, PTPN9, RXRA, SMARCC1, TRIM26, UBXN7, YES1, ZNF500

Column: DataSheet5.xlsx-DEGs_ontology-Unnamed_376
Caption: Click here for additional data file
Genes (13): ALG1, BTRC, CCT7, CRTC3, DDX5, E2F7, GADD45A, LIF, NR3C1, NR4A2, POLR3H, QSOX1, RUNX2

Column: DataSheet5.xlsx-DEGs_ontology-Unnamed_377
Caption: Click here for additional data file
Genes (14): CELSR2, E2F8, EPS15, ETS2, HLA-E, MICAL2, NR4A1, PRDM4, PSEN1, PTPN6, RUNX1, SKP2, SMARCA2, TMED7

Column: DataSheet5.xlsx-DEGs_ontology-Unnamed_378
Caption: Click here for additional data file
Genes (14): BMP2, CD55, EREG, ETS1, FBXO9, HOXB13, LOXL2, POLR2L, RRAGA, SMARCA1, SMARCA4, SPTAN1, TRIM38, WWC1

Column: DataSheet5.xlsx-DEGs_ontology-Unnamed_379
Caption: Click here for additional data file
Genes (14): ACTG1, ALG8, CCND1, IL32, IL6, NEIL3, PTPN1, PTPN4, RAB8B, SMARCA2, TAF5L, TPX2, WWC2, ZNF839

Column: DataSheet5.xlsx-DEGs_ontology-Unnamed_380
Caption: Click here for additional data file
Genes (14): BCAP31, CAMTA1, COG8, CSNK2B, EIF5AL1, EP300, JADE1, NECTIN2, NR4A3, OCLN, RAG1, SLPI, SSB, TRERF1

Column: DataSheet5.xlsx-DEGs_ontology-Unnamed_381
Caption: Click here for additional data file
Genes (14): ALG9, CAPRIN2, CYP2U1, DYNC1H1, EOMES, JADE3, MSC, NANOS1, NCOA2, PTPN2, SMARCA4, SNW1, TXNRD1, ZNF714

Column: DataSheet5.xlsx-DEGs_ontology-Unnamed_382
Caption: Click here for additional data file
Genes (14): COG5, EIF4A1, IL33, MORC3, PARP1, PRDM1, PTPN11, RFXAP, SNW1, TLN1, TP73, WNT4, WNT5A, ZNF713

Column: DataSheet5.xlsx-DEGs_ontology-Unnamed_383
Caption: Click here for additional data file
Genes (14): CAVIN1, CITED2, COG4, FUBP3, IL1RN, JADE2, MKRN2, POU3F1, RPRD2, TFAP2A, TP53, TUBB, ZGPAT, ZNF710

Column: DataSheet5.xlsx-DEGs_ontology-Unnamed_384
Caption: Click here for additional data file
Genes (14): ATP1B1, CBLL1, CCNF, CITED4, ID2, KDM2A, KLF4, NR3C1, NSMCE3, PRMT3, TAF4B, TFAP2C, TP53, VEGFB

Column: DataSheet5.xlsx-DEGs_ontology-Unnamed_385
Caption: Click here for additional data file
Genes (14): ADAM19, AKR1C3, ANO8, BRCA1, CREBRF, EIF4A3, ETS1, FBXW11, MMADHC, MYO1E, SLC34A1, UBA2, ZFHX3, ZFPM1

Column: DataSheet5.xlsx-DEGs_ontology-Unnamed_386
Caption: Click here for additional data file
Genes (14): COG3, COMMD2, ETS2, ICAM2, KCTD15, PHF12, PSPC1, RPTOR, STX1A, TCF4, TP73, VEGFC, WNT5A, ZNF619

Column: DataSheet5.xlsx-DEGs_ontology-Unnamed_387
Caption: Click here for additional data file
Genes (14): ARID5A, COMMD6, CSRNP1, HGS, HMGA1, IFIT5, LOXL2, MYO9B, NSMCE2, POLR3A, PRMT6, SDC4, TCF3, ZNF324B

Column: DataSheet5.xlsx-DEGs_ontology-Unnamed_388
Caption: Click here for additional data file
Genes (14): AP2B1, BMPR1B, COG2, CSRNP2, HMGA2, KCTD1, KEAP1, L3MBTL2, MYADM, NR3C2, SLC35D1, SREBF1, UCHL3, ZNF616

Column: DataSheet5.xlsx-DEGs_ontology-Unnamed_389
Caption: Click here for additional data file
Genes (13): BRMS1, CCND1, CSRNP3, FGFR2, HLA-B, INHBA, LMX1B, MYO9A, POLR3D, PRMT5, RRAD, TOPORS, UBE2L6

Column: DataSheet5.xlsx-DEGs_ontology-Unnamed_390
Caption: Click here for additional data file
Genes (14): BMP7, CITED2, CREBZF, CSTF3, EP300, IFIT1, KIN, MRPS18B, PARP1, PSPC1, SDC3, VEGFA, YTHDC1, ZNF737

Column: DataSheet5.xlsx-DEGs_ontology-Unnamed_391
Caption: Click here for additional data file
Genes (14): B3GNT9, DDX3X, EOMES, IFIT3, MIB1, MRPS18A, PRMT1, PSEN1, RSF1, TGFA, TIMELESS, TWIST2, ZFHX4, ZNF615

Column: DataSheet5.xlsx-DEGs_ontology-Unnamed_392
Caption: Click here for additional data file
Genes (14): BMP4, BRCA1, CRKL, CSNK1D, FKBP1A, LDB1, MORC3, NR5A2, NUPR2, PIK3R3, POLR3E, RAD51D, TAF5L, TGFA

Column: DataSheet5.xlsx-DEGs_ontology-Unnamed_393
Caption: Click here for additional data file
Genes (14): B3GNT7, BMP2, DDX5, FXR1, ICAM1, ITCH, NR5A2, RTF1, THRA, WASL, YOD1, ZFP36L1, ZGPAT, ZNF613

Column: DataSheet5.xlsx-DEGs_ontology-Unnamed_394
Caption: Click here for additional data file
Genes (14): ALG1, CHD6, CYP27B1, GAN, IL27RA, IL6, KITLG, NAT14, NUAK1, POLR3H, POU3F1, PSEN1, SGK1, WNT6

Column: DataSheet5.xlsx-DEGs_ontology-Unnamed_395
Caption: Click here for additional data file
Genes (14): ANK1, APH1B, B3GNT5, BHLHE40, BRMS1, CSTF1, HMGB2, HOXB13, IFIT2, MSC, PTPN4, RPTOR, XK, YAP1

Column: DataSheet5.xlsx-DEGs_ontology-Unnamed_396
Caption: Click here for additional data file
Genes (14): CNKSR3, GPAM, HOMEZ, PCNA, PPP3CA, RRAGA, SDCBP, SIX1, SOX2, SPTBN1, TP53BP2, TRIM33, UBA2, WNT3

Column: DataSheet5.xlsx-DEGs_ontology-Unnamed_397
Caption: Click here for additional data file
Genes (13): B3GNT3, BANP, CDC34, DDX5, HERC4, MLX, MYSM1, SATB2, SEC31A, TCF4, TNRC6A, WNT4, ZDHHC9

Column: DataSheet5.xlsx-DEGs_ontology-Unnamed_398
Caption: Click here for additional data file
Genes (13): CD38, CTSA, NEDD4, PKD1, PSEN1, RELA, RPS6KA3, SLPI, TCF3, TFAP2A, TNRC6B, WAC, WWTR1

Column: DataSheet5.xlsx-DEGs_ontology-Unnamed_399
Caption: Click here for additional data file
Genes (14): B3GNT2, CBX8, CCNK, CD109, HERC3, HOXB13, HTATIP2, IRF2BPL, MXD1, NUS1, RXRB, TACC3, TFAP2C, YES1

Column: DataSheet5.xlsx-DEGs_ontology-Unnamed_400
Caption: Click here for additional data file
Genes (14): ESYT1, FAM20C, FLCN, GADD45A, IL11, MT2A, MXD3, PAPPA, PPP2CA, SMAD2, SMARCB1, TAF5L, YES1, ZFHX3

Column: DataSheet5.xlsx-DEGs_ontology-Unnamed_401
Caption: Click here for additional data file
Genes (14): CAMTA1, CBX7, CSNK2B, DBP, HERC2, INTS3, MXD4, NCOA2, PPP2CB, RAMP1, TGFB2, TP53RK, VWA1, XRCC5

Column: DataSheet5.xlsx-DEGs_ontology-Unnamed_402
Caption: Click here for additional data file
Genes (14): BCL11A, CCNH, EAF1, GPER1, HSPA8, IL36B, MSC, PICALM, RAB7B, SMAD3, SPC24, SREBF1, XRN2, ZFP14

Column: DataSheet5.xlsx-DEGs_ontology-Unnamed_403
Caption: Click here for additional data file
Genes (14): BCL9L, EDN1, EIF4A3, FOXA1, KCTD11, KDM6B, MYO5A, PPP2R1B, PRR7, RAB7A, RXRA, SMARCA2, TGFB1, ZFHX3

Column: DataSheet5.xlsx-DEGs_ontology-Unnamed_404
Caption: Click here for additional data file
Genes (14): CBX6, DYNC1I2, EPHX2, ERCC6L, HDAC11, KLF10, LDB1, PARP1, PARP16, SMARCA4, TFAP2A, TRIM29, VDAC1, ZNF585B

Column: DataSheet5.xlsx-DEGs_ontology-Unnamed_405
Caption: Click here for additional data file
Genes (14): CCNC, CHD7, HMGA1, KDELR3, NCBP2, PCNA, PRMT2, RPS6KA2, RTKN, SMAD4, STAM, TFAP2C, TPX2, ZNF585A

Column: DataSheet5.xlsx-DEGs_ontology-Unnamed_406
Caption: Click here for additional data file
Genes (14): CBX5, CKAP2, GNG12, HMGA2, HMGB2, NCOA6, OCLN, PRDM4, RPS6KA1, SOX2, STX17, SUZ12, TP53, ZFHX3

Column: DataSheet5.xlsx-DEGs_ontology-Unnamed_407
Caption: Click here for additional data file
Genes (14): DHX58, ILK, MSN, NPM1, OBSL1, PARP14, PEX2, PHF12, SATB1, SMAD3, SNW1, TFE3, TP53AIP1, WWC1

Column: DataSheet5.xlsx-DEGs_ontology-Unnamed_408
Caption: Click here for additional data file
Genes (14): BUB1B, CHD3, HMGA1, IL18, INHBA, INTS5, NFYA, OXSR1, PPP2R1B, PTK2, SATB2, STX1A, TGFB1, TRIM26

Column: DataSheet5.xlsx-DEGs_ontology-Unnamed_409
Caption: Click here for additional data file
Genes (14): AARS2, BMP7, CBX4, CHD2, ETV4, HMGA2, IL12A, NPL, PAF1, PRDM1, RHOG, SRPK1, VEGFA, ZNF607

Column: DataSheet5.xlsx-DEGs_ontology-Unnamed_410
Caption: Click here for additional data file
Genes (14): BTRC, CHD1, CLK4, ETV5, INHBA, NAPG, NRN1, PARP10, RNPS1, SMURF2, TFEB, TJP1, TTF2, ZNF606

Column: DataSheet5.xlsx-DEGs_ontology-Unnamed_411
Caption: Click here for additional data file
Genes (14): CCNA2, ESR1, INTS6, ITCH, L3MBTL2, NR3C1, PHF12, RELA, SFR1, SKP2, SNW1, ZFHX4, ZFY, ZNF605

Column: DataSheet5.xlsx-DEGs_ontology-Unnamed_412
Caption: Click here for additional data file
Genes (13): ACTG1, BMP6, CHEK1, DCUN1D5, ELF1, GPAM, INTS9, PARP9, PTCH1, RXRA, SDC1, TRIM21, YWHAQ

Column: DataSheet5.xlsx-DEGs_ontology-Unnamed_413
Caption: Click here for additional data file
Genes (14): BCL7B, BMP4, CALR, CLK3, FBXO9, HMGA1, LMAN2L, MAGOH, PPRC1, RGS4, SFPQ, STAMBPL1, TP73, TTC5

Column: DataSheet5.xlsx-DEGs_ontology-Unnamed_414
Caption: Click here for additional data file
Genes (14): BMP2, BMP4, CCNG2, CREB1, EPAS1, EPC1, HMGA2, IL15RA, INTS14, LRRFIP1, MGAT5, RCOR1, RGS3, TOX2

Column: DataSheet5.xlsx-DEGs_ontology-Unnamed_415
Caption: Click here for additional data file
Genes (14): ATP6V1G1, BMP7, CCND1, CD59, CITED2, CLK1, DCUN1D3, IL6, IRF3, NR5A2, NRP1, RPA3, SOX9, YWHAH

Column: DataSheet5.xlsx-DEGs_ontology-Unnamed_416
Caption: Click here for additional data file
Genes (14): BHLHE40, BMP2, CD55, CITED4, DCUN1D4, ELF4, ESR1, IL1B, KIF5B, PCSK1, RSAD2, SKP2, TCEA1, TGIF2

Column: DataSheet5.xlsx-DEGs_ontology-Unnamed_417
Caption: Click here for additional data file
Genes (14): BMP6, BRCA1, CTNNB1, EIF5A2, EP300, HIP1, IL1R1, IL6, MKRN2, RBM15, SMARCC1, SUZ12, THRAP3, WAC

Column: DataSheet5.xlsx-DEGs_ontology-Unnamed_418
Caption: Click here for additional data file
Genes (14): BMP4, DYNC1H1, ETV3, FGF19, IL1R2, IL6R, IRF1, MOGAT2, NCOA7, RPTOR, RUNX2, TGFA, UBA2, ZNF354A

Column: DataSheet5.xlsx-DEGs_ontology-Unnamed_419
Caption: Click here for additional data file
Genes (14): BHLHE40, CDK5R1, DCUN1D2, EFNA1, ETV4, IL33, IRF6, KRT1, MAPRE3, PCF11, RAG1, RUNX1, SH3KBP1, TCF4

Column: DataSheet5.xlsx-DEGs_ontology-Unnamed_420
Caption: Click here for additional data file
Genes (14): ARHGEF2, BRCA1, BRCC3, CNTN1, EAPP, ETV5, HLA-B, NPM1, NR4A2, PRMT6, RGS7, RRAGA, STEAP3, TCF3

Column: DataSheet5.xlsx-DEGs_ontology-Unnamed_421
Caption: Click here for additional data file
Genes (14): BMP2, C1GALT1, ETV7, HLA-E, MXD1, RTF1, SH3GL1, SREBF1, TACO1, TCF3, TLR3, USP16, WASL, ZNF839

Column: DataSheet5.xlsx-DEGs_ontology-Unnamed_422
Caption: Click here for additional data file
Genes (14): BMPR1B, CDC34, CSNK2B, ELF1, GSPT1, KLHL3, MAP1LC3B, MXD3, NR4A3, PRDM1, PRMT5, TAF9, TMOD3, YAP1

Column: DataSheet5.xlsx-DEGs_ontology-Unnamed_423
Caption: Click here for additional data file
Genes (14): BHLHE40, DDX21, FOXC2, GRSF1, MXD4, NEU4, NR3C1, PARP1, PEX12, RPGRIP1L, SFPQ, SLC67A1, SLPI, ZNF714

Column: DataSheet5.xlsx-DEGs_ontology-Unnamed_424
Caption: Click here for additional data file
Genes (14): APH1B, CNTRL, CREB1, DDX3X, DHDDS, FOXC1, IL23A, MOSPD1, NR3C2, PEX13, PICALM, PRMT1, UBA2, ZNF713

Column: DataSheet5.xlsx-DEGs_ontology-Unnamed_425
Caption: Click here for additional data file
Genes (14): ADAM17, COMMD9, GSK3B, LDB1, PDE12, PSRC1, RAB11A, RAC2, RAD51D, RNF4, SATB2, TCF3, TFAM, TXN2

Column: DataSheet5.xlsx-DEGs_ontology-Unnamed_426
Caption: Click here for additional data file
Genes (14): CCND1, CD36, CHD6, CSNK2B, DOT1L, DPH1, GPRIN1, KLHL5, MAPK7, MXD1, NR5A2, SETBP1, USP36, ZNF710

Column: DataSheet5.xlsx-DEGs_ontology-Unnamed_427
Caption: Click here for additional data file
Genes (14): ARSJ, CAPZA1, EP300, FGFR2, GSK3A, HEATR1, HMGB2, IRF3, NRIP1, SGK1, TP53, TRIM14, VAV3, VCL

Column: DataSheet5.xlsx-DEGs_ontology-Unnamed_428
Caption: Click here for additional data file
Genes (14): CAPZA2, CHD3, DDX3X, DDX5, ELF4, LMO1, MAPK3, MXD4, PARP4, RELA, SLU7, STC2, TRIB3, ZFPM1

Column: DataSheet5.xlsx-DEGs_ontology-Unnamed_429
Caption: Click here for additional data file
Genes (14): CAMKK2, CHD2, CREBZF, CXCL8, HLTF, IRF1, KCTD1, KCTD15, KIF20A, PARP1, PSMD12, RAB9A, TCF7L2, YAP1

Column: DataSheet5.xlsx-DEGs_ontology-Unnamed_430
Caption: Click here for additional data file
Genes (14): ALPK1, ARSK, CHD7, COPG2, CRY1, FYTTD1, KDM5C, LIFR, MYSM1, PRMT1, PSMD11, RELB, TAF13, ZNF324B

Column: DataSheet5.xlsx-DEGs_ontology-Unnamed_431
Caption: Click here for additional data file
Genes (14): CHD1, CHD6, DPH3, GAA, IRF6, KBTBD7, KCTD6, L3MBTL2, LDB1, PCNA, PSMD14, RXRB, TAF11, TP53

Column: DataSheet5.xlsx-DEGs_ontology-Unnamed_432
Caption: Click here for additional data file
Genes (14): FANCD2, GPER1, KBTBD8, MLEC, PSMD13, RBM23, RRAD, SATB2, SERTAD3, SIX1, THRA, TRIM11, TUBB, USF3

Column: DataSheet5.xlsx-DEGs_ontology-Unnamed_433
Caption: Click here for additional data file
Genes (14): ARHGEF28, ARSI, BCL7B, CHD3, CREB5, CSTF3, ENGASE, GPRIN1, HMGB2, IL18, MEIS2, RELA, RXRA, STX1A

Column: DataSheet5.xlsx-DEGs_ontology-Unnamed_434
Caption: Click here for additional data file
Genes (14): AFF4, CBY1, KREMEN1, LRRFIP1, MEIS1, NFIL3, PNPLA2, PSEN2, PSMD12, RXRB, TAF9, TMEM63A, TWIST2, ZBED1

Column: DataSheet5.xlsx-DEGs_ontology-Unnamed_435
Caption: Click here for additional data file
Genes (14): CHD3, DACT1, FLCN, GALNT18, HSF1, KLHL12, PIK3R3, PPP2CA, PSMD11, RHOG, TGFA, TGFBRAP1, TNIP1, TP53BP1

Column: DataSheet5.xlsx-DEGs_ontology-Unnamed_436
Caption: Click here for additional data file
Genes (14): APBB2, ARSG, CASP8, GAB2, NR2E1, PPP2CB, PSEN1, PSMD14, RNF4, RTF1, TGIF1, TNIP2, TTF2, UBE2J1

Column: DataSheet5.xlsx-DEGs_ontology-Unnamed_437
Caption: Click here for additional data file
Genes (14): ACVR1B, GPER1, IL33, IRF2BPL, KREMEN2, NR3C1, NUAK1, NUP160, PSMD13, RCE1, SEC14L2, TAF7, TGIF2, ZFP14

Column: DataSheet5.xlsx-DEGs_ontology-Unnamed_438
Caption: Click here for additional data file
Genes (14): BUD31, COX18, CSTF1, ERCC6, FLCN, NFKBIZ, NPM1, PARP9, RNF2, RTN4, RXRA, SPTBN1, TRPM2, UBE2Z

Column: DataSheet5.xlsx-DEGs_ontology-Unnamed_439
Caption: Click here for additional data file
Genes (14): COMMD9, FLOT2, IL17RC, LPIN1, MANEA, MTA1, NDRG1, NFYA, PEX2, SDR16C5, SEC31A, TOR1AIP1, TP53BP2, ZNF585B

Column: DataSheet5.xlsx-DEGs_ontology-Unnamed_440
Caption: Click here for additional data file
Genes (14): BANP, CCNB1, CTSA, ETV3, GRHL3, KDM6A, NCKIPSD, PARP8, RACGAP1, SSBP2, TOMM20, VHL, YWHAQ, ZNF585A

Column: DataSheet5.xlsx-DEGs_ontology-Unnamed_441
Caption: Click here for additional data file
Genes (14): ETV4, GRHL2, HCAR2, IL17RA, INPP5D, IRAK1, KDM6B, LRRFIP1, MTA3, NR3C2, NUS1, SSBP3, SUZ12, WWTR1

Column: DataSheet5.xlsx-DEGs_ontology-Unnamed_442
Caption: Click here for additional data file
Genes (14): ATF7IP, DACT1, DHX36, FPGT, HCAR3, NPM1, TAF2, TGIF2, TLR1, UBC, VEGFA, YES1, YWHAZ, ZRANB1

Column: DataSheet5.xlsx-DEGs_ontology-Unnamed_443
Caption: Click here for additional data file
Genes (14): EP300, ETV5, GADD45A, IL1A, LPIN3, MAD2L2, NFYA, OXSR1, PCBP2, PMAIP1, SIAH2, TAF15, TGIF1, WNT6

Column: DataSheet5.xlsx-DEGs_ontology-Unnamed_444
Caption: Click here for additional data file
Genes (14): ATP6V0A2, COX14, ETV7, GRK2, INTS3, KLF10, MAPK14, NSF, PER1, RAD51D, SIAH1, TAF1, TGFBR1, VEGFA

Column: DataSheet5.xlsx-DEGs_ontology-Unnamed_445
Caption: Click here for additional data file
Genes (13): CCNA2, EAF1, GRK5, IL1B, KLF11, MLEC, MYO5A, SOD2, TAPBP, TFAP2A, TFAP4, TJP1, TRAPPC2L

Column: DataSheet5.xlsx-DEGs_ontology-Unnamed_446
Caption: Click here for additional data file
Genes (13): CBX8, ELF1, FBXW11, IRAK1, ITCH, KLF12, PAG1, PRKRA, SFPQ, SMARCA2, STAM, TLR5, YY1AP1

Column: DataSheet5.xlsx-DEGs_ontology-Unnamed_447
Caption: Click here for additional data file
Genes (13): APLP2, CD46, GNG12, GPAM, GRK6, RBL1, RBM15, REST, SEC31A, SFPQ, SMAD2, SMARCA4, TCEA1

Column: DataSheet5.xlsx-DEGs_ontology-Unnamed_448
Caption: Click here for additional data file
Genes (13): ALG14, CREB1, CTNNB1, PUM2, RHPN1, SETBP1, TEF, TFAP2C, TGIF2, TLR3, TPX2, TTC5, VASP

Column: DataSheet5.xlsx-DEGs_ontology-Unnamed_449
Caption: Click here for additional data file
Genes (13): AIMP1, CCNG2, CTSA, F2RL1, IRF3, OCLN, PEX2, RAB7A, RHPN2, SHISA5, TERF2IP, TNIP1, ZFHX3

Column: DataSheet5.xlsx-DEGs_ontology-Unnamed_450
Caption: Click here for additional data file
Genes (13): ALG13, AMER1, CBX6, CCT6A, ECT2, EGR1, ELF4, NEUROG2, OXSR1, RPA3, SNW1, TNIP2, USP13

Column: DataSheet5.xlsx-DEGs_ontology-Unnamed_451
Caption: Click here for additional data file
Genes (13): ALG12, FBXL8, FOXA2, INTS5, IRF1, PTGER4, SMAD4, TAF7, TAF9, TCEA1, WNT3, YES1, YWHAZ

Column: DataSheet5.xlsx-DEGs_ontology-Unnamed_452
Caption: Click here for additional data file
Genes (13): BCL11B, BCL9L, CBX5, CRY1, CTNNB1, DYNC1I2, ETV5, FOXA1, LMO7, NAA16, PAF1, STAG2, TGFBRAP1

Column: DataSheet5.xlsx-DEGs_ontology-Unnamed_453
Caption: Click here for additional data file
Genes (13): ACVR1B, AHCY, CRTC2, ERCC6, ETV7, IRF6, KCTD6, RAET1L, RNPS1, SMAD3, TNFSF15, WNT4, ZNF354A

Column: DataSheet5.xlsx-DEGs_ontology-Unnamed_454
Caption: Click here for additional data file
Genes (13): ARHGEF35, CDK5R1, CREB5, CRTC3, DHDDS, INTS6, NAA15, PAF1, SFPQ, SLC20A2, TGFB1, TOB2, XRCC5

Column: DataSheet5.xlsx-DEGs_ontology-Unnamed_455
Caption: Click here for additional data file
Genes (13): ARHGEF37, CBX4, CREB1, EEF1A1, FBXL3, GNAI3, ICE1, INTS9, PTHLH, SIAH2, STEAP3, TAF2, TAF9

Column: DataSheet5.xlsx-DEGs_ontology-Unnamed_456
Caption: Click here for additional data file
Genes (13): CALR, CAV2, DDX21, DPM1, HSD17B4, ICE1, IRF1, PRDM4, RB1, RNF2, SIAH1, SMURF2, TP73

Column: DataSheet5.xlsx-DEGs_ontology-Unnamed_457
Caption: Click here for additional data file
Genes (12): ARHGEF39, AURKA, CRY1, DPM3, EHF, GNAI1, ICE2, INTS14, LIF, MRPS17, RNF4, VDR

Column: DataSheet5.xlsx-DEGs_ontology-Unnamed_458
Caption: Click here for additional data file
Genes (13): CITED2, DLL4, IL36G, INHBA, MCPH1, NUCKS1, RELA, RNF2, SMURF1, TACO1, TBC1D20, TOP2A, ZNF174

Column: DataSheet5.xlsx-DEGs_ontology-Unnamed_459
Caption: Click here for additional data file
Genes (13): CITED4, GNAO1, MOSPD1, MTA1, MYO5A, NR3C1, NWD1, PCSK1, PPP2CA, PRDM1, SELENOS, SMAD6, TRRAP

Column: DataSheet5.xlsx-DEGs_ontology-Unnamed_460
Caption: Click here for additional data file
Genes (13): BMP2, BRCA1, ELK1, ESR1, ETS1, HGS, MAPK8, MTA3, NBEAL2, NR3C1, PPP2CB, RNF2, TRAM1

Column: DataSheet5.xlsx-DEGs_ontology-Unnamed_461
Caption: Click here for additional data file
Genes (13): BACH1, DLL4, ETS2, IFNLR1, IL6, MOGAT2, MTA1, NR3C2, NR4A2, NT5E, RPTOR, UBE2V2, USF3

Column: DataSheet5.xlsx-DEGs_ontology-Unnamed_462
Caption: Click here for additional data file
Genes (13): CARD16, CETN2, HOXA10, MAPK14, MGAT5, MTA1, NR4A1, PCF11, PROC, PTK2, RRP8, TDG, TXN2

Column: DataSheet5.xlsx-DEGs_ontology-Unnamed_463
Caption: Click here for additional data file
Genes (13): BMP2, CCND1, ELK3, EP300, FGF19, GPC1, NRIP1, OTUD7A, SOD2, STAM2, TRA2B, UBAC1, XPO5

Column: DataSheet5.xlsx-DEGs_ontology-Unnamed_464
Caption: Click here for additional data file
Genes (13): BRCA1, DDX5, ELK4, EOMES, EP300, GNB2, IL6, MTA3, PRMT6, REST, SHOC2, SMARCA4, VHL

Column: DataSheet5.xlsx-DEGs_ontology-Unnamed_465
Caption: Click here for additional data file
Genes (12): DERA, GNB1, LMO1, MAP4K5, NR4A3, PSMD12, RAB22A, SNCA, SREBF1, TCFL5, TEF, ZSCAN31

Column: DataSheet5.xlsx-DEGs_ontology-Unnamed_466
Caption: Click here for additional data file
Genes (13): ATF7IP, CNTN1, COPA, CREB3L4, EPS15, FBXL8, FBXW11, KCTD1, NANP, PRMT5, TCFL5, TNIP1, UBE2S

Column: DataSheet5.xlsx-DEGs_ontology-Unnamed_467
Caption: Click here for additional data file
Genes (13): ATF7IP, CYCS, GNB4, KDM4A, LIFR, MYC, PARP1, PPP3CA, PSMD11, SDC1, SUZ12, TNIP2, WNT5A

Column: DataSheet5.xlsx-DEGs_ontology-Unnamed_468
Caption: Click here for additional data file
Genes (13): ACTR1A, BRMS1L, DYNC1H1, FBXL3, KCTD6, KDM4A, LMO7, PRMT1, PRR5, PSMD14, SOX15, TAB3, ZNF804A
